Paper: PMC3092069
Source: Rummagene, which extracts columns of genes from supplementary tables. Genes are given as human symbols even where the study used another organism, and not in the table's order.

Column: v1.xml-Table_2-Closest_gene
Genes (13): CELSR2, GCKR, LEF1, APOB, LIPC, LDLR, LPL, HNF4A, G6PC2, CETP, LCAT, CRP, GCK
